Gene lists read by software from the paper's tables and supplementary files (Rummagene). Names were converted to human gene symbols, whatever the organism studied; row order is not kept.

Genes (1090): BATF2, ABCA3, ALDH3A2, BICDL1, FAT4, SCD, PPAT, TIMP2, USP6, WASF3, FMO3, CORO6, ZNF320, LARGE2, SIX1, CPLANE1, TWIST2, SLC24A1, LRRC75A, IGSF22, TNFAIP3, GJA5, RPL22L1, PRKCA, INHA, MAPK11, FCGBP, CHCHD10, ZNFX1, KRT19, OSBPL7, MUC20, SLC29A3, ROBO3, MLXIPL, CNTNAP2, F2R, ZNF85, EPHA10, RORC, PRDM1, CD38, DRD2, PCSK5, HAS3, IER3, MKRN2OS, TFAP2B, DNAJA4, CCDC69, DCST2, ROR1, ADAM22, ZNF93, AZGP1, PDGFB, SORBS2, ALPP, ATP13A4, FGB, PKIA, RASGEF1B, SLC6A11, MUC1, ZNF429, GLB1L2, ZIC5, TNFSF15, JPH2, SYBU, ZNF382, NEBL, LOC122539214, ESR1, LRP2, QRFP, ZNF648, MDFIC, CFH, GID4, BDKRB2, PHLDA1, KRT4, ABCD1, AMIGO1, SLC35F3, HLA-DPB1, SEMA5A, CYP2A6, TMEM11, PTHLH, FLRT2, GAL3ST4, SYTL2, ABCA5, TMPRSS3, AMOT, RIPOR2, ZNF804A, TMEM51, RUNDC3B, STK17A, UBAP1L, CCL2, TMEM231, KNDC1, TNFRSF10D, ZNF750, STARD4, TMC5, ASRGL1, RALGPS1, HLX, MARVELD1, ABCA1, CRACR2B, SDR16C5, LHX1, PGBD1, POPDC3, PGBD5, TTC39A, SLAMF7, SLC4A8, CCDC80, SPINK8, GJA1, TMEM86A, GTF3A, ZBTB7C, EPN2, FAM171A1, DRC3, CYP4B1, CHODL, ZNF563, MAGI2, TDRD9, CACNB4, SNED1, MDK, NRARP, GASK1B, NR1D1, PTGIS, TMEM8B, CLU, EDAR, FLCN, IDO1, TMEM125, RARB, JAK3, MAMDC2, SAV1, CYP4Z1, PRUNE2, ALDH2, PVRIG, DLX3, B3GALT5, GJB2, RPL27, SCN1B, SMCR8, BMX, NCF4, TMEM86B, MAGED1, TRPV4, IFIT5, SAMD9L, AOC1, BIRC3, MMP12, SLC29A1, CHRM3, IFI6, KRT75, ST8SIA1, CNR1, NRP2, PDCD1LG2, SEMA3A, ODC1, KCNB1, SATB1, DHX58, SCUBE3, NFATC2, HSPBP1, ZNF836, ZNF883, GRAMD1B, CEACAM19, VEPH1, DCST1, BAG2, SEMA3D, MYCL, CCSER1, RUSC2, ZNF43, CLIC5, GPRC5A, SOX4, SMIM5, AASS, IFI44, GLRX, TGFB3, FOXP2, WFDC3, NME1, MYO5B, TIPE3, PPP1R12C, CADM4, KCTD12, S100A3, PPARG, KIAA0319, RNASE1, PDE4B, KLF4, FGFR4, PRR15L, ZNF493, HEY1, TACR1, FGF13, ZNF808, PTCHD4, NFASC, OAS3, ISG15, PADI2, NEURL3, SAMD13, B9D1, SERPINA5, EPHA3, SERPINB1, BPIFA1, CYP8B1, PRDM8, RNF208, PCDHB12, ZG16, DNHD1, IGFBP7, KCNJ2, GPR37L1, SOWAHA, CD86, KLK6, GBP2, AKR1C1, MX2, IFITM10, IL11, DNAH2, CES1, EVPLL, CYSRT1, MDGA1, AARD, NKX1-2, EYA4, APOBEC3G, NRG2, TMEM61, GRIK2, CTTNBP2, DIO2, IFI27, PID1, ERP27, ZNF624, ST6GALNAC2, TRAF3IP3, CXXC4, RAG2, BIN1, ZNF681, PLAAT4, ARHGAP31, PLCG2, HSPB8, CSF2RA, SRGAP1, TMEM45B, FLII, ANKRD36C, MYC, HLA-DRB5, KALRN, PTPRH, FAM181B, CACNG1, GUCY1A1, TSPEAR, IGFBP3, SAA1, ZNF462, ELFN2, EPHX2, DNAAF11, ADGRL2, GLDN, SFRP1, ADGRL3, BCAN, NCKAP5, PTAFR, MGAM2, FAM241A, GAMT, SHISA2, ZNF264, HMGN5, ATP1A4, SCARF2, RIBC1, RSAD2, SOX11, IRF7, CPB1, DENND2A, LRRC37A3, RPL28, HERC6, PGC, ZNF396, SARM1, CAVIN1, SPDYE2, PKD1L2, DCBLD1, RTKN, FMO5, SFMBT2, ADAMTS1, AKAP10, ST6GALNAC1, ATP6V1B1, ANKHD1-EIF4EBP3, RND1, CYFIP2, SLFN13, FOXO3B, TSPAN33, SLFN11, PHLDA2, ZNF600, CYP1A1, ISOC2, ADAMTS16, WNT5A, SYT15B, COL17A1, RASSF9, MMP3, HERC5, BSPRY, TLR3, SREBF1, CTSF, RASL11B, ITGA1, DNAAF1, GBP6, GAB2, ZNF579, KCND2, SMARCA1, INSYN1, IFIT1, TSPAN15, IFIH1, HECW2, APOBEC3C, HMCN2, GRB14, CDH26, COBL, CCNP, BTN3A2, DNAI4, NFAM1, DENND2D, TSPAN8, DUSP6, MVB12B, RBPMS2, PTPRZ1, SYP, ACHE, CR2, MEIS3, ZMYND15, MUC16, ACAP1, MGAT5B, TUBAL3, TENM1, IFI44L, HELZ2, RIMKLA, LYPD2, HPN, SLC25A15, INHBB, CACHD1, SHMT1, ALDH1L2, BBOX1, SLC22A4, MAP2K3, SMPD3, SLC4A11, NLGN4X, ANXA9, LTBP1, COPS3, FOXI3, MB, ADAMTS5, TNNT1, STX11, ACTA2, CTSS, S100A2, PTGER3, SERPINA1, CBLN3, LDLRAD4, RASL11A, ATPAF2, TP73, MT1X, IGFBP4, SLC28A1, SULT1A1, URI1, CLDN9, PSORS1C1, PLEKHS1, CXCL10, FSIP2, ENTREP1, PCOLCE2, IRF9, ILDR1, ZNF469, EMB, CES3, DYNC1I1, PARP10, IFI35, DNM3, LRRIQ3, TCHH, SHE, BTN3A3, ACSL4, HYDIN, AKR1C2, ZNF662, TFPI2, BPIFA2, SNRPG, GARIN5A, PIGR, PKHD1, MMP15, WNT2B, LMO2, STXBP6, GAD1, EXOC3L1, ZNF524, TXNIP, OASL, COL13A1, PARP14, IFIT3, HRK, PEMT, HYAL4, TMEM238, ATP1A3, RAI1, SULT2B1, XYLT1, ZSWIM5, MERTK, GATA5, MAPK8IP2, CMPK2, MYO7B, ADAMTS13, GNAI1, C2CD4A, GPR3, NR2F1, LAPTM5, GADD45G, COXFA4L3, TBC1D4, PARP12, NAT14, SERPINB4, KMT5C, UBE2L6, DRG2, ZNF701, ADRB1, MMP7, SLC2A9, LYPD1, LRP8, FMNL1, AMIGO2, ZNF69, FBN2, PCDHAC1, FOXF2, GATA2, GDPD5, GPC3, KCNJ14, APOL3, DOCK2, ARID3A, PNPLA7, KCNQ1, RAET1E, GSTA2, LIPE, CHRD, CRISPLD2, DDX60, ANKRD65, SLITRK6, MUC4, FRAS1, FJX1, LRP1, GNG4, MELTF, ZNF737, EVC, FAM174B, SERPING1, ANKRD13A, SYNPO2, B3GALT4, TMC1, L1CAM, ABO, PLA2G4A, TRIM22, MAF, JPH1, PLEKHB1, SLC41A2, STARD8, PTPRQ, TBX19, EDIL3, NOS3, ETV5, PRAME, RSPH1, VWA5B2, TMPRSS2, TRIML2, MATK, FAM216A, CRISPLD1, ROBO1, PPARGC1A, CACNA1G, OAS1, SELE, THSD7A, ENTPD8, TGM1, CFB, STAT5A, PCDH18, SKOR2, ABCC6, NKD2, LRRC75B, SH3GL3, RIGI, MARK1, TP53INP2, SLC16A4, SDCBP2, MID2, CYP26A1, SHISAL1, PPM1J, NBPF14, TGM2, RIMS1, GUCY1A2, DENND3, OLIG2, ALDH1A2, CSMD3, TCHHL1, WDR86, TMPRSS5, HLA-DQA1, FAM228B, WNT5B, KRT8, CEACAM5, NTN1, YPEL1, CATSPERG, ADM, SLC6A17, AXL, AHNAK, RAG1, RNASE4, CRPPA, TTC21A, SYNE2, APOL1, GASK1A, FAAH2, WNT4, SPP1, MACF1, PSCA, ACTBL2, IL33, PSG5, S100A7, HPGD, APOL2, TBX3, TWIST1, TRPM8, RASD1, SYTL3, C17orf107, AHNAK2, IGIP, KCNAB1, TTYH1, PRR36, PCBP3, SCNN1B, HOMER1, HES7, ELAPOR2, SLC47A1, CSTA, NT5M, RTL5, GNGT1, GRIN1, NALCN, SCART1, FIZ1, ACOX2, PDE5A, PDE1A, CYP2F1, CDH11, TLN2, PARD3B, PRPSAP2, MGAM, BRSK1, OAS2, WDR17, NLRC5, CD7, SECTM1, CSPG4, GGT1, GBP4, TNFSF10, GJB6, PADI1, KCNJ15, TRIM31, RNF128, CCDC136, BDH1, VTCN1, KIRREL3, PEG10, NTNG2, SAMD11, TOM1L2, LINGO1, FRMPD3, CNGA2, SCNN1G, LENG9, ZNF486, BAIAP3, IL1RAP, GLYATL2, COX6B2, HHEX, MUC2, KRT15, COL3A1, CYP4F8, CEACAM6, SYNGR3, HAGHL, NWD2, RPS15A, CACNA2D1, LPAR6, RFTN1, CASP14, IL32, PIK3IP1, ITGA7, ZNF682, TMOD2, MEST, ZNF91, ZNF888, IRF1, KSR2, PROS1, ZFHX3, HOXB9, EGF, RADX, SGSM1, CASP10, CNTNAP1, MEGF6, ADGRE1, HACD1, ADM2, KCNK2, KLHDC7A, CD36, SLC6A16, HLA-DOB, TIMP3, GAL, GTF2IRD2, KRT6A, PTGS2, PDE10A, FHAD1, MCC, SLC15A2, PSMB9, GLYATL1, RTP4, CREB3L1, PDLIM3, GIMAP2, TSPAN2, FGF1, HSD17B4, HMCN1, NFATC4, TP53INP1, FGD3, TTC24, CPT1B, PTGES3L, RUNDC3A, IL1RN, ABCB11, NBPF10, SACK1F, UCP2, ABCA4, FBXO4, OPLAH, MMP14, CLEC2B, ZNF385C, LAMC3, INSIG1, THEM5, FGFR3, FHL1, TRNP1, RASGRP3, STON2, PRSS23, NAV3, PAPLN, LGALS9C, ADRA1D, KCNQ3, BMP3, HOXA13, TNXB, C1S, GNA14, BMP7, CDA, TMPRSS4, AKAP3, RGS2, RIN3, DCLK1, ITGA4, MLPH, CXCL16, GGT5, ALDH3A1, MED9, CERKL, ZNF628, MAB21L4, KIF12, KRT80, KRABD1, ANGPTL4, ITIH4, ASTN2, IQCN, PKIG, TERT, HSH2D, DDX60L, OXTR, PUS7, NTN5, PPP6R1, LGALS9, STK17B, FOSL1, GSTA1, HLA-DMB, VSIR, LBH, ZNF83, SPNS2, TMEM200A, TMEM52, TGFBR3, SEMA3C, SP6, MPRIP, GK, CCDC33, KMO, LPCAT2, ADPRH, MISP, SLC5A1, EBF4, MIEF2, EFR3B, PSMB10, ITGB3, NXNL2, LRRC46, FAM171B, TMEM156, KIAA0513, IFIT2, PDZD4, DNAH10, NOP16, NPNT, PDGFA, CRACD, ALPG, DNAJC22, DEFB1, FBP2, CRIP2, VSNL1, KCNIP3, LOC400499, LAMP3, NFE2, PPM1H, EGFL6, ARL4A, TGFB1, OPTN, DAPK1, USP18, TVP23B, TSPAN1, LAMA3, GABRQ, CPA4, ZNF221, HMOX1, CPXM1, ARHGAP23, STRA6, FYB1, HLA-DPA1, NOD2, KCNN2, POU5F1B, FUT2, CD74, UGT2B15, ZNF300, GPR160, LGALS1, FOLR1, FASTKD1, C2orf72, TAP1, SAMD4A, ACKR3, TSC22D3, PHKG1, SMOC2, XAF1, KLHL13, FGL1, KRT6B, DCLK2, MYT1, FUT3, ARHGAP30, REEP1, SULT1E1, SERPINE2, FGF19, RPP40, RASGEF1A, PTGS1, BEAN1, PIP, RDH10, HLA-F, THSD1, BMF, GMPR, AGAP2, TGM5, TMEM47, SYCE2, PRR32, POLR3G, LIMD2, TOP3A, BCAS1, SHC3, ATP6V0A4, CD22, ZNF784, GNMT, ABCC4, RDH13, LYAR, ARHGEF37, CRYAB, PDZK1IP1, TTC9, OTULINL, BCL2, APOBR, CCL5, TRANK1, SPAG17, PRSS27, MEX3B, SLC6A14, OPRK1, SUSD2, CRACR2A, CFAP251, LBP, PPP2R2B, SYTL5, MXRA8, CHP2, MMP2, MAP1B, GFPT2, LGALS9B, SLC16A9, PLD6, ACKR2, ARVCF, NIPAL1, BMP8B, SBK1, IGF2BP1, SLC16A12, CRISP3, CECR2, ADGRA2, TMT1B, ELAPOR1, CARD16, IL1R1, LRRC26, KRT3, ZNF763, HTR3A, EPHB1, SLC28A3, PARP9, UBA7, CAPN9, FADS1, TMOD1, RET, KAZALD1, FBXO6, CDKN1C, CLCA2, DKK1, PGPEP1, EEPD1, CPPED1, CDH5, KCNQ5, PM20D2, ATP10A, PDSS1, ESPN, ROS1, PPP1R9A, BDNF, UBXN10, DNAH1, PLA2G4C, TAGLN, DHCR7, APOL6, ZNF865, SOBP, A2ML1, SP5, ALKBH5, ETV7, CNTN1, ZNF816, LLGL1, FAXDC2, GRAMD2A, UBE2S, SS18L2, DAPK2, NUTM2D, ZNF546, HES2, CA8, MESP2, MMEL1, ANKRD2, ADD2, CD274, KRT16, DISC1, LYRM9, PACSIN1, C4A, ZNF66, HIPK2, FAR2, SIPA1L2, DHRS2, SERPINH1, CHST11, PROCR, LYPD5, ST6GALNAC5, C4B, PAX6, ITIH6, TNFAIP2, PRSS12, CALB2, SEMA3B, ADAMTS9
Column: Table_1.xlsx-HCC1954_AR_vs_HCC1954_A-ID
Caption: progesterone receptor (PR), and the PIK3CA status of each cell line are shown in **Supplementary Table 1**  Differentially Expressed Genes (DEGs) in alpelisib-resistant vs -sensitive HER2 +/PIK3CA mutant breast cancer cell lines. Comparisons of gene expression between alpelisib-resistant (AR) and alpelisib+trastuzumab-resistant (ATR) HCC1954 and KPL4 derivatives vs parental cells treated with alpelisib (+A) or alpelisib+trastuzumab (+AT) for 48 hours were performed using DESeq2. The Wald test was used to generate p-values and log2 fold changes. Genes with an adjusted p-value < 0.05 and absolute log2 fold change > 1 were defined as DEGs  Click here for additional data file

Genes (1090): CYP26A1, RASL11B, NEBL, SPAG17, ABCA3, TIPE3, SCARF2, SNED1, GATA2, NFATC2, ESR1, TRPM8, NR2F1, BDKRB2, PPM1J, BDNF, CSTA, PLCG2, EGF, BICDL1, SLC24A1, CEACAM19, TRIM31, MXRA8, EPHA10, COPS3, TMEM61, GPR37L1, MUC2, ZNFX1, PIP, GGT5, ZNF396, MAPK11, DNAI4, GRB14, RBPMS2, ANXA9, HOXA13, PCDH18, PDZD4, CR2, FOLR1, AMIGO2, OPTN, RASGRP3, MYO5B, PTGS2, BDH1, SAMD9L, PVRIG, FGF1, FBN2, RPP40, ZNF524, ZNF579, SDR16C5, PLEKHS1, PAPLN, ADPRH, NFASC, GPRC5A, HERC6, HSPBP1, ARHGEF37, TTC24, TLN2, ADAMTS1, RAET1E, KIAA0513, SYTL5, TNFRSF10D, LRRC75A, DENND3, LYPD2, FAXDC2, PARD3B, MMP15, CPB1, ZNF429, SMIM5, TMEM238, SIPA1L2, FOXI3, PSCA, GASK1A, S100A7, CLIC5, HMOX1, UBAP1L, IFIH1, CACHD1, ATP6V1B1, OLIG2, IFI35, LRRC37A3, PIGR, HEY1, LARGE2, WDR86, TMOD2, RDH10, NTN1, NME1, MAB21L4, B9D1, ADM2, DNAH1, GUCY1A2, TMEM52, DDX60, MYC, PADI1, CLCA2, LLGL1, IFI6, ABCC4, BSPRY, NRP2, SH3GL3, SEMA3C, TSPAN15, CRACR2A, LRRC46, TBC1D4, NWD2, KCNAB1, ZNF763, HSPB8, IL1RAP, SULT1E1, LAMP3, LRRIQ3, MDGA1, LMO2, STAT5A, FOXP2, PHLDA1, PNPLA7, LHX1, BCAS1, STARD8, ERP27, TNFAIP2, SCUBE3, CYSRT1, TRANK1, PARP14, ZNF493, GJA1, ITGB3, AOC1, KMO, ZNF865, CPT1B, HLA-DPB1, MEX3B, SLC16A9, SOWAHA, HTR3A, BPIFA1, PADI2, ESPN, KNDC1, TFPI2, GRAMD2A, HSD17B4, MAGED1, ALDH1L2, PRPSAP2, PDSS1, LAMA3, APOL6, GNG4, ANKRD36C, ZMYND15, GRIK2, MEGF6, CHST11, PSORS1C1, VSNL1, IFI44, CCL2, SAMD11, CRYAB, INSYN1, AHNAK, HSH2D, ADGRE1, AXL, APOBR, MMEL1, ZNF83, STX11, EGFL6, PGC, STK17B, HLA-DOB, CCSER1, HPN, IRF1, SAV1, JAK3, TMEM156, ZNF43, CACNG1, TTC21A, ZNF808, L1CAM, ASTN2, KRT19, MT1X, GGT1, KIF12, HAS3, CES1, DNAAF11, ADAMTS13, SHE, CPXM1, SYNPO2, UBE2S, CFB, GAL, ANKHD1-EIF4EBP3, FGB, PTGER3, CHODL, NKX1-2, FGL1, MAMDC2, MMP2, ADM, CARD16, TRIML2, SYNE2, CRPPA, PTPRZ1, CYFIP2, DENND2D, BRSK1, SEMA5A, MVB12B, DENND2A, TRIM22, MMP14, PKHD1, TSPAN2, SHC3, ROR1, TWIST1, RNASE1, IFITM10, DNAJA4, MERTK, PTAFR, NUTM2D, FAR2, AMOT, CADM4, COL3A1, LIMD2, FYB1, KCNK2, SP6, DRG2, SRGAP1, MMP12, CRISPLD2, FAAH2, FSIP2, KCNB1, PUS7, SATB1, SYTL3, FUT2, LPAR6, KRT3, NKD2, TDRD9, USP6, SLC6A16, KRT8, PTGIS, TGM1, PM20D2, TSPAN1, DHCR7, ALPG, SLC6A11, IGFBP7, FGF13, SAMD13, DNAH2, CPA4, SPINK8, MED9, MKRN2OS, MLPH, SERPINA5, HYAL4, PDCD1LG2, SLC47A1, ANKRD2, MB, ALPP, SLC5A1, SLFN11, LRP1, ISOC2, C17orf107, BBOX1, IFIT1, CLU, SYTL2, MEIS3, TNXB, LYRM9, XAF1, INHA, PKIG, SYP, MAPK8IP2, CDKN1C, EFR3B, ATP13A4, PCSK5, FMO5, ELAPOR2, C4A, CPLANE1, ALDH2, WNT5A, CSPG4, FAM216A, NTNG2, LRRC26, SMPD3, NR1D1, CLEC2B, ANKRD65, CDH11, PARP9, TMEM200A, HHEX, RASD1, SEMA3A, GLYATL1, LAPTM5, VSIR, PPP6R1, GNMT, AKAP3, NTN5, STRA6, KAZALD1, TNNT1, RALGPS1, KMT5C, BMF, SERPINB1, ST6GALNAC2, EYA4, SYNGR3, RIN3, IL32, CES3, ROBO1, GFPT2, LPCAT2, APOL2, HES2, NOP16, TMPRSS3, ACOX2, ZNF85, PPM1H, GLRX, FHL1, CECR2, CRACR2B, PLAAT4, CXXC4, BMP3, DNAJC22, POU5F1B, SERPINB4, CD274, FGF19, ZNF648, IGFBP3, PIK3IP1, GJB6, FLII, HRK, EVC, PTGES3L, CACNA2D1, FUT3, APOL3, GBP2, ODC1, KIAA0319, THSD1, PCOLCE2, CERKL, RASGEF1A, ISG15, ACKR2, PTPRH, TP53INP1, ADRA1D, UGT2B15, CRISP3, ZNF221, ABCA4, AKAP10, SLITRK6, CRIP2, TMEM45B, ABCC6, GAB2, NOS3, NBPF14, KCND2, SOX4, ANGPTL4, BIN1, ADRB1, AARD, CXCL16, ABCB11, PRR15L, SYBU, MESP2, MUC20, SFMBT2, LBH, PLA2G4A, SEMA3B, RTL5, TMEM8B, ROS1, TMOD1, S100A3, GIMAP2, KIRREL3, OAS1, ALDH1A2, FBXO6, TP53INP2, LRP2, DNHD1, VTCN1, GNGT1, ZNF66, CCL5, ZNF883, SBK1, KALRN, NALCN, MISP, ATP10A, TRPV4, CTSF, FASTKD1, EDIL3, MUC4, ZNF681, MMP3, PPP1R12C, FOXF2, ZBTB7C, AZGP1, PDE5A, GLDN, DAPK1, CA8, CMPK2, MID2, IGF2BP1, NRG2, SAMD4A, IRF9, PPARG, CEACAM5, NCKAP5, ATP1A4, ZNF701, TMEM47, SKOR2, LGALS9B, CASP10, SCD, DEFB1, DCLK2, CD22, PEMT, ACTA2, ST8SIA1, GADD45G, RPL28, ZNF462, LIPE, CD38, CYP1A1, CNTN1, DOCK2, CD74, IRF7, ALDH3A1, CD36, CFH, SEMA3D, BCAN, B3GALT4, FHAD1, PPAT, GTF3A, KCNJ2, LAMC3, RPS15A, PDGFB, KLK6, HOMER1, CYP2F1, RASL11A, TOP3A, SS18L2, MAGI2, CDH5, GTF2IRD2, TCHH, EVPLL, PRSS27, KRT6B, ST6GALNAC1, ABCA5, RDH13, IER3, C2CD4A, APOBEC3C, MYCL, SLC28A3, NIPAL1, OTULINL, ARHGAP31, PTCHD4, CYP2A6, GNAI1, KLHL13, TMC5, KRT15, ZNF816, PRDM8, TRAF3IP3, TMEM86B, FJX1, ARVCF, BTN3A3, RIBC1, MDFIC, LGALS9, GAMT, LENG9, RAG2, ATP6V0A4, LGALS1, KCNJ15, NXNL2, CNTNAP1, SERPINE2, TTC9, TIMP3, NPNT, SYCE2, LYAR, CCNP, CLDN9, LRP8, DCLK1, GASK1B, TGFBR3, C2orf72, BAIAP3, SHMT1, ADAMTS5, CFAP251, FAM241A, ENTREP1, RIPOR2, INSIG1, PRKCA, TIMP2, BTN3A2, RPL27, SGSM1, MUC1, AHNAK2, VWA5B2, CSMD3, C1S, FAM171B, SAA1, SARM1, ALDH3A2, ITIH6, EPHX2, SLC4A11, ARHGAP30, URI1, HYDIN, MAF, KCTD12, HLA-DPA1, IFI44L, MUC16, PACSIN1, FIZ1, WASF3, SPDYE2, SLC35F3, TMPRSS2, PTPRQ, PTHLH, OPLAH, HLA-F, CTSS, PCDHB12, ZNF469, HACD1, FBP2, CAPN9, FOXO3B, FAM174B, PRSS12, FRMPD3, RSPH1, FADS1, ARID3A, CRACD, ZIC5, IGFBP4, SCART1, IL1R1, PDLIM3, C4B, EEPD1, DRC3, ZNF804A, UBE2L6, LTBP1, CCDC69, TMT1B, TWIST2, PHLDA2, ZNF546, DYNC1I1, ACKR3, COL13A1, SIX1, ZNF264, PDZK1IP1, ZNF662, RND1, SMCR8, MGAM2, NOD2, DCBLD1, CCDC33, SLC41A2, FGD3, ZNF563, KRT16, LRRC75B, CATSPERG, HPGD, RSAD2, MX2, FBXO4, GATA5, KLF4, ENTPD8, ADGRL3, ADGRA2, GPR3, IGIP, CRISPLD1, SREBF1, RIMS1, TSPAN8, PLEKHB1, LINGO1, PGBD1, CNTNAP2, RAG1, PSMB10, ZNF91, CHRM3, ZNF93, SERPINH1, PAX6, GRAMD1B, SPP1, TXNIP, HMCN2, PDE4B, RFTN1, NBPF10, SERPING1, SLC28A1, GSTA1, CHP2, GMPR, ATPAF2, COL17A1, IGSF22, FGFR3, DHX58, DRD2, POPDC3, GLB1L2, FAM181B, PKD1L2, SPNS2, VEPH1, SACK1F, ACAP1, PCDHAC1, CPPED1, ELFN2, ADAMTS9, WDR17, KCNN2, NEURL3, FRAS1, MDK, SDCBP2, COXFA4L3, STON2, MARK1, GPC3, CDA, WNT2B, OXTR, AASS, HIPK2, ITGA7, CACNB4, CEACAM6, RUNDC3B, EPHA3, PDE10A, FAT4, HOXB9, ZNF600, BMX, DCST1, SLFN13, IL33, HELZ2, KRABD1, RIMKLA, DISC1, ARL4A, XYLT1, ATP1A3, GAL3ST4, KRT75, PHKG1, NLRC5, TMPRSS4, HES7, LGALS9C, RIGI, RNASE4, ZNF300, PRSS23, MMP7, SLC4A8, CYP4Z1, CHRD, SORBS2, DHRS2, SLC6A17, CASP14, B3GALT5, MEST, PROCR, PPP2R2B, FAM228B, GDPD5, TMEM125, PSMB9, FMNL1, EXOC3L1, BEAN1, RORC, PDE1A, TLR3, IFIT3, POLR3G, EBF4, CYP4F8, PROS1, TENM1, ZFHX3, ITGA1, ABO, MAP2K3, GJB2, CYP8B1, TMEM51, CYP4B1, ZNF320, TNFSF10, ZSWIM5, TOM1L2, OAS3, SLC15A2, ETV5, SHISA2, SMARCA1, TUBAL3, INHBB, ZNF682, CXCL10, MACF1, ZNF624, MYT1, SHISAL1, OSBPL7, SELE, GARIN5A, SOX11, BCL2, TAP1, EPHB1, TMEM231, TGFB1, TMEM86A, PPP1R9A, BPIFA2, CD86, AKR1C1, PRUNE2, RASSF9, A2ML1, ADAM22, TBX3, F2R, SLC22A4, STARD4, CTTNBP2, RET, PRAME, PRDM1, PSG5, STXBP6, CNGA2, RNF128, ADAMTS16, CALB2, ZNF486, RUNDC3A, GAD1, TNFAIP3, KCNQ5, CYP2B6, LBP, THSD7A, IFIT2, MGAM, BMP8B, PEG10, AMIGO1, GPR160, DKK1, TSPAN33, ZNF750, IQCN, UBA7, AKR1C2, LYPD5, USP18, KCNQ1, MGAT5B, KRT6A, STK17A, KSR2, BMP7, TBX19, SMOC2, BATF2, TP73, FOSL1, DNAAF1, ZNF737, TMC1, DIO2, TTYH1, QRFP, FLCN, RUSC2, GBP4, NFE2, HERC5, RASGEF1B, IFIT5, IL11, COX6B2, PPARGC1A, RPL22L1, CREB3L1, ASRGL1, MPRIP, ACSL4, TRNP1, ZNF628, SOBP, OAS2, WNT4, KCNQ3, TAGLN, LYPD1, BAG2, CBLN3, CDH26, MATK, ABCA1, SFRP1, ADD2, HLA-DQA1, SERPINA1, PRR32, TNFSF15, SCNN1B, PKIA, GSTA2, LDLRAD4, NRARP, ALKBH5, ST6GALNAC5, TTC39A, WFDC3, DDX60L, BIRC3, RTKN, UCP2, SLC29A3, SNRPG, TGM5, ANKRD13A, OPRK1, GNA14, EPN2, TGM2, GABRQ, PID1, GJA5, NFAM1, GBP6, KCNIP3, TACR1, MCC, CSF2RA, APOL1, SLC2A9, HMGN5, CNR1, EDAR, THEM5, DNM3, ACTBL2, RGS2, CCDC80, OASL, HAGHL, APOBEC3G, HLA-DRB5, SP5, GLYATL2, NCF4, HMCN1, ZNF385C, HLX, IL1RN, PRR36, FAM171A1, NAV3, NBL1, WNT5B, RTP4, DLX3, SLC29A1, IFI27, SLC6A14, COBL, RAI1, GK, ARHGAP23, MLXIPL, SLAMF7, MELTF, CACNA1G, PARP12, PDGFA, HECW2, RNF208, NLGN4X, ZG16, TSPEAR, ZNF784, CCDC136, FCGBP, SCN1B, EMB, CAVIN1, KLHDC7A, IDO1, ILDR1, JPH1, SULT1A1, PALM2AKAP2, ROBO3, SCNN1G, TFAP2B, DNAH10, SULT2B1, ITGA4, MIEF2, ACHE, RARB, SLC16A12, FGFR4, GID4, TGFB3, ITIH4, FLRT2, ZNF69, HLA-DMB, PCBP3, DCST2, SLC16A4, SUSD2, YPEL1, REEP1, ETV7, TSC22D3, PLA2G4C, MAP1B, SLC25A15, JPH2, TMEM11, CD7, S100A2, RADX, NT5M, TMPRSS5, TERT, AGAP2, PARP10, MYO7B, ZNF888, UBXN10, NAT14, KRT80, ZNF382, DUSP6, SECTM1, KCNJ14, ADGRL2, TVP23B, KRT4, PLD6, GRIN1, CORO6, ELAPOR1, DAPK2, ABCD1, CHCHD10, PTGS1, PGBD5, TCHHL1, GUCY1A1, NFATC4, FMO3, ZNF836, PGPEP1, MARVELD1
Column: Table_1.xlsx-HCC1954_AR_vs_HCC1954_A-Gene_Name

Paper: PMC10353540 (part 1 of 2)
